Paper: PMC11247487
Gene lists read by software from the paper's tables and supplementary files (Rummagene). Names were converted to human gene symbols, whatever the organism studied; row order is not kept.

Column: jm4c00400_si_003.pdf-4-Kinase
Genes (27): EGFR DDR1 CSK CDC42BPG CLK3 DAPK2 CLK1 DYRK3 CHEK1 DYRK2 CLK4 DAPK1 DYRK4 DDR2 EPHA1 EPHA3 EPHA4 CHEK2 EPHA6 CSNK1G2 EPHA5 DYRK1B EPHA2 CLK2 DCLK2 DMPK DCLK1

Column: jm4c00400_si_003.pdf-5-Kinase
Genes (23): MAPK3 FGFR2 EPHB2 GRK1 FYN GRK6 FGFR1 FER FGFR3 GRK3 GRK4 EPHA7 GRK7 FGFR4 CSF1R GRK5 EPHB3 FLT3 FGR GRK2 EPHB4 EPHB1 EPHA8

Column: jm4c00400_si_003.pdf-6-Kinase
Genes (27): HIPK2 MAPK10 IGF1R JAK2 HIPK1 IRAK4 HIPK3 ITK JAK1 IRAK1 LIMK2 KSR1 MAK LATS2 LIMK1 INSR KSR2 MAPK8 HCK JAK3 LCK LYN STK11 HIPK4 MAPK9 LATS1 LRRK2

Column: jm4c00400_si_003.pdf-7-Kinase
Genes (23): MAP2K1 MAP3K3 MAP2K3 MAPKAPK2 MAP2K7 MAPKAPK3 MAP3K21 MASTL MAP2K2 MARK4 MAP3K1 STK26 MELK MARK1 MAP3K2 MAP2K4 MAP2K5 MAP2K6 MKNK2 MAST3 MAP3K6 MKNK1 MARK3

Column: jm4c00400_si_003.pdf-8-Kinase
Genes (25): PAK4 NEK6 MYLK4 NEK11 PIM3 PAK6 MYO3A PAK1 NLK PIM2 PAK5 NIM1K PIM1 NEK7 NEK5 NEK9 PAK2 NEK3 NEK4 MUSK NEK1 PASK MYLK3 PAK3 NEK2

Column: jm4c00400_si_003.pdf-10-Kinase
Genes (23): TGFBR2 RPS6KA6 SIK1 STK16 TEC TBK1 SYK SGK1 STK33 SNRK RPS6KA2 SRPK1 SBK1 SRPK2 TLK2 SRMS SIK3 SGK2 SIK2 TESK1 TESK2 TLK1 TAOK1

Column: jm4c00400_si_003.pdf-11-Kinase
Genes (20): TYK2 NTRK2 NTRK1 WNK2 VRK1 VRK2 WNK1 NTRK3 TNIK TNK1 WEE1 ZAP70 ULK1 TTBK2 ULK3 TSSK2 ULK2 TXK TTBK1 WNK3

Column: jm4c00400_si_003.pdf-17-Kinase
Genes (6): DDR1 AXL DDR2 TYRO3 FLT3 MERTK

Column: jm4c00400_si_003.pdf-17-Kinase_1
Genes (6): KIT NTRK1 NTRK2 NTRK3 INSRR ROS1
